Source: Rummagene, which extracts columns of genes from supplementary tables. Genes are given as human symbols even where the study used another organism, and not in the table's order.

Genes (12): TFDP1 FOXM1 BLM MCM2 CDT1 FANCI BRIP1 NAAA TCP1 UHRF1 CABLES2 GMNN
Column: mdy049_table_s1.xls-table_s1loo_GE_overlap_sig_tabl-Unnamed_1
Caption: genes where expression was significantly associated with platinum response in both cisplatin TNBC cohorts (**supplementary Table S1**)  Click here for additional data file

Genes (199): LPXN OR10W1 OR5B2 LYZL1 NSUN6 ARHGAP12 MINDY3 MRC1 OR9Q1 ZFP91 OR5B3 RHCG ANKRD26 MALRD1 TIMM10 SEMA4B ITGB1 ZNF438 SLC39A12 GLYAT LYZL2 CACNB2 SV2B MSRB2 SPG21 PLIN1 MFGE8 PRG2 IDH2 HAPLN3 TRIP4 INTS14 OR5B17 MKX DNAJC1 SVIL SERPING1 ZNF25 TIPIN CUL2 MLLT10 RBPMS2 RLBP1 YPEL4 CSNK1G1 SSRP1 ZNF609 ABI1 DIS3L IQGAP1 DPP8 APLNR CRTC3 MAP2K1 PCLAF HACD1 SNX22 OR1S2 ZNF37A LCTL OR1S1 PTCHD3 OR5B21 MED19 YME1L1 FURIN SMAD6 PRTFDC1 PLXDC2 CREM SMTNL1 ST8SIA2 ARMC3 CILP FAM174B SLCO3A1 UBE2L6 ZNF248 KIF5B OR9I1 MYO3A ZDHHC5 NEBL PARD3 PPIB DET1 RSU1 ISG20 SLC43A3 RCCD1 OR9Q2 MESP1 GJD4 MEGF11 CCNY STRN JCAD PDCD7 THNSL1 IGDCC4 PRC1 WDR93 CLP1 AEN MTPAP STAM RPL4 TRDMT1 RAB11A SPATS1 SELENOH MRPS11 OR6Q1 ZEB1 ARRDC4 CNTF SLC24A1 NGRN APBB1IP MAP3K8 OR5B12 ANKRD30A SKIDA1 CLPX PIF1 PRG3 POLG SNAPC5 KIAA1217 ANKDD1A GAD2 ST8SIA6 CHD2 PTER ACAN PEX11A OAZ2 IGDCC3 NRP1 RTN4RL2 GDPGP1 SNX1 FANCI PDSS1 ABHD2 CTNND1 RASL12 MESP2 MCTP2 WAC SLC43A1 OR10Q1 ACBD5 P2RX3 ENKUR CCDC7 TICRR MASTL ZNF710 EPC1 NR2F2 FES UNC45A BAMBI VPS33B ANPEP CIB1 MRPL46 MPP7 ARHGAP21 CIAO2A TMX2 HACD3 ARL5B BLM PIP4K2A HDDC3 DENND4A ZNF33A RGMA KIF7 TTLL13 VIM GPR158 PLEKHO2 RAB18 C1QL3 ZNF774 CNOT12 MTFMT ODAD2 MAN2A2 CUBN FZD8 TMEM236 ITGA8 ZWILCH AP3S2 PARP16
Column: mdy049_table_s2.xls-table_s2_loo_CN_overlap_sig_tab-Table_S2_copy_number_data_Showing_the_fraction_of_leave-one-out_rounds_each_gene_is
Caption: performed. This identified 234 genes associated with cisplatin response in both cisplatin TNBC cohorts (**supplementary Table S2**)  Click here for additional data file

Paper: PMC5913643
